Source: Rummagene, which extracts columns of genes from supplementary tables. Genes are given as human symbols even where the study used another organism, and not in the table's order.

Genes (24): BTLA, CCL2, CCR7, CD163, CD3D, CD3E, CD68, CD79A, CD80, CD86, CD8A, CD8B, CSF1R, CTLA4, HAVCR2, ITGAM, KIR2DL1, KIR2DL3, KIR2DL4, LAG3, MRC1, MSR1, NOS2, PDCD1
Column: fnmol-15-906762.nxml--Unnamed_1
Caption: marker genes (HAVCR2, CTLA4, LAG3, PDCD1, and BTLA) were strongly correlated with GMFG expression (**Table 3**)  Correlation between GMFG expression and markers of immune cells in TCGA and CGGA datasetsMarkersCD8ACD8BCD3DCD3ECD86CD79ACSF1RCCL2CD68CD80NOS2CD163MSR1MRC1ITGAMCCR7KIR2DL1KIR2DL3KIR2DL4PDCD1CTLA4LAG3HAVCR2BTLA

Paper: PMC9277395
